Paper: PMC8497755
Gene lists read by software from the paper's tables and supplementary files (Rummagene). Names were converted to human gene symbols, whatever the organism studied; row order is not kept.

Column: fonc-11-703681.nxml--Protein
Caption: All these palmitoylation and depalmitoylation examples ( **Table 2**)  Palmitoylation and depalmitoylation related to inflammationPalmitoylationNOD1NOD2STINGSTAT3Depalmitoylation
Genes (5): FUT8, GLT1D1, STT3A, CD274, ZDHHC9
